Paper: PMC8940286 (part 2 of 3)
Source: Rummagene, which extracts columns of genes from supplementary tables. Genes are given as human symbols even where the study used another organism, and not in the table's order.

Column: Table_7.xlsx-predicted_genes-Unnamed_37
Caption: clusters. The list of genes ontology of cluster 1 until 6 are included in ‘**Data S7**  Click here for additional data file
Genes (136): AK4, AKT3, AMER1, ANO3, ANXA11, APLN, AQP11, ARL2, ARL3, ATG9A, AXIN2, BCL2L2, BTAF1, BTG2, BTLA, C1QL3, C1orf21, C2orf42, CACUL1, CAPZA2, CBX4, CCND1, CCND2, CCNE1, CDC37L1, CDC42SE2, CDCA4, CDK5R1, CFAP45, CHEK1, CLDN12, CNOT6L, CRKL, CYB561D1, DESI1, DGCR2, DNAJB4, EDA, ELL, EMC4, FAM133B, FBXO21, FGF7, GNAI3, GPR63, GSKIP, HMGA2, HSPE1-MOB4, HTR2A, HTR4, IKBKB, IPPK, KCNJ2, KCNN4, KDSR, KIF1B, KIF23, KLHL18, KRTAP4-4, LSM11, MAFK, MAMSTR, MIGA1, MKNK1, MOB4, MYB, MYBL1, N4BP1, NEK10, OMG, PAPPA, PCDHA11, PCDHAC2, PDK4, PEDS1, PEDS1-UBE2V1, PEX13, PHF19, PIP4P2, PLAG1, PLPP1, PLSCR4, PTH, PTPN3, PTPN4, PTPRR, PURA, RAB9B, RASGEF1B, RASSF8, RBM6, RNF138, RNF144B, RPL14, RPS6KA3, RSPO3, RUNX1T1, SALL4, SETD3, SH3GL2, SHOC2, SIRT4, SIX6, SLC35G1, SLC7A2, SLC9A6, SLC9A8, SMAD7, SMPD1, SNCG, SPRED1, SPRYD3, SRPRA, SYNRG, SYS1, TEX19, TFCP2L1, TGIF2, TLK1, TMEM100, TMEM74B, TNFSF13B, UBE2V1, UNC80, USP25, VAPB, VEGFA, WEE1, WIPI2, WNT3A, WNT7A, ZBTB16, ZBTB34, ZMAT3, ZNF622, ZNF697

Column: Table_7.xlsx-predicted_genes-Unnamed_38
Caption: clusters. The list of genes ontology of cluster 1 until 6 are included in ‘**Data S7**  Click here for additional data file
Genes (255): ABL2, ACTR2, ACVR2A, ADAMTS3, ADGRL1, AGO4, AHCYL2, AK4, AKT3, AMOT, AMOTL1, ANKUB1, ANO3, APLN, ARHGDIA, ARIH1, ARL2, ARL3, ARMH4, ASH1L, ATG14, ATG9A, ATXN2, AVL9, AXIN2, BAG4, BTAF1, BTRC, C1orf21, C2orf42, CACNA1E, CASK, CASR, CBX2, CBX4, CCDC6, CCND1, CCND2, CCNE1, CCNT1, CD2AP, CDCA4, CEP55, CFAP45, CHAC1, CHD2, CHEK1, CLOCK, CNOT6L, COL12A1, COP1, CPEB2, CPEB3, CSDE1, CSRNP1, CYB561A3, CYP26B1, DCLK1, DCP1A, DDX3X, DENND1B, DESI1, DIXDC1, DLL1, DMPK, DNAJB4, EDA, ELL, EPHB2, EZH1, FAM133B, FASN, FBXL20, FBXO21, FBXW7, FERMT2, FGF2, FGF7, FGFR1, FOXK1, GABARAPL1, GALNT13, GAREM1, GATAD2A, GHR, GPATCH8, GPR63, GRM7, HIPK2, HSPA4L, HSPG2, HTR2A, ILDR2, INSR, IPO7, IPPK, JARID2, JPH3, KANK1, KCNJ2, KDSR, KIF1B, KIF21A, KIF23, KIF5B, KIF5C, KLHL2, KRTAP11-1, KRTAP4-6, LAMP3, LATS1, LITAF, LRIG1, LRIG2, LRRN3, LSM11, LURAP1L, LUZP1, MAMSTR, MAP2K1, MEOX2, MEX3C, MFN2, MGAT4A, MIDEAS, MKX, MOB3B, MTMR3, MYB, MYBL1, MYLK, MYO5A, N4BP1, NAA25, NAPG, NECTIN1, NUP50, OMG, OOEP, P3H2, PAFAH1B1, PAFAH1B2, PAPPA, PCDH17, PCMT1, PHF19, PIAS2, PISD, PLAG1, PLPP1, PLXNA4, PLXNC1, POU2F1, PPM1A, PPM1E, PPP1R11, PPP2R1B, PTH, PTPN3, PTPN4, PTPRR, RAB11FIP2, RAD23B, RARB, RASGEF1B, RASSF8, RBPJ, RECK, RETREG2, RFX3, RNF10, RNF144B, RNF217, RPS6KA3, RPS6KA6, SALL1, SALL4, SCN8A, SEC24A, SEL1L3, SEMA3A, SEMA6D, SETD3, SHOC2, SIK1, SIRT4, SLC11A2, SLC12A2, SLC13A3, SLC20A2, SLC25A37, SLC9A6, SLIT2, SMAD7, SMURF1, SOCS6, SPRED1, SPRYD3, SPTLC1, SREK1, SRPRA, STK33, STOX2, STRADB, STXBP3, STXBP5, SUCO, SUMO3, SYDE2, SYNJ1, TBL1XR1, TBPL1, TFAP2A, TGFBR3, TLK1, TMC7, TMCC1, TMEM100, TMEM178B, TMEM183A, TMEM245, TNFSF13B, TNRC6B, TRANK1, UBE2Q1, UBE2V1, UBE4A, UBE4B, UBFD1, UBN2, UNC5D, UNC80, USP25, USP31, USP42, VEGFA, VPS33B, WEE1, WNK3, XPO7, YTHDC1, ZBTB34, ZBTB39, ZBTB44, ZBTB46, ZC3H13, ZCCHC3, ZFHX3, ZFHX4, ZMAT3, ZNF367, ZNF449, ZNF622, ZNF691, ZNRF3

Column: Table_7.xlsx-predicted_genes-Unnamed_39
Caption: clusters. The list of genes ontology of cluster 1 until 6 are included in ‘**Data S7**  Click here for additional data file
Genes (179): ACVR2A, ADAMTS3, ADAMTS5, AEBP2, AGO4, AHCYL2, AKT3, AMER1, ANKIB1, ANO3, APLN, AREL1, ARHGAP5, ARIH1, ARL3, ASH1L, AXIN2, BCL2L2, BDNF, BORCS6, BTG2, BTRC, C1orf21, C2orf42, CACUL1, CAPRIN1, CAPZA2, CCND1, CCND2, CCNJL, CCNT2, CDC37L1, CDC42SE2, CDCA4, CDK17, CHEK1, CHPT1, CLCN3, CLCN5, CLDN12, CLOCK, CNOT6L, COL12A1, CPD, CPEB2, CRIM1, CSDE1, CUL2, CYP26B1, DESI1, DLL1, DMTF1, DNAJB4, DYNC1I1, DYRK1B, E2F3, EDA, ELL, EPHA7, EYA1, FAM91A1, FASN, FBXO21, FBXW7, FGF2, FGF7, FGFR1, GAREM1, GNAI3, GPATCH8, GPR63, HELZ, HIGD1A, HSPA4L, INSR, IPPK, KCNJ2, KIF21A, KIF23, KIF5C, KLHL18, LATS2, LRP6, LSM11, LUZP1, MAP2K1, MAP7, MED26, MGAT4A, MIB1, MKNK1, MOB3B, MOB4, MYB, MYLK, MYT1L, N4BP1, NAA25, NUP50, PAFAH1B1, PAPPA, PCMT1, PDCD4, PDIA6, PELI2, PEX13, PHACTR2, PHF19, PID1, PIP4P1, PIP4P2, PLAG1, PLSCR4, POLR3F, PPM1A, PPM1D, PRRC2C, PTCH1, PTPN3, PTPN4, PTPRR, PURA, RAP2C, RASGEF1B, RBBP6, RBMS1, RECK, RIC1, RNF138, RNF217, RPS6KA3, RSBN1, RSPO3, RUNX1T1, SALL1, SCOC, SEPTIN2, SETD3, SGK1, SHOC2, SIAH1, SLC25A22, SLC2A3, SLC35G1, SLC9A6, SMAD7, SNCG, SOCS6, SPRED1, SPRYD3, SPTLC1, STXBP3, SYNJ1, SYNRG, TBPL1, TGIF2, TLK1, TMEM100, TMEM255A, TNRC6B, UBE2Q1, UBE4B, UBN2, UBR3, USP15, USP25, USP3, USP42, VEGFA, VTI1B, WDTC1, WEE1, WIPI2, XPO7, YTHDC1, ZBTB34, ZBTB44, ZNF449, ZNF622

Column: Table_7.xlsx-predicted_genes-Unnamed_41
Caption: clusters. The list of genes ontology of cluster 1 until 6 are included in ‘**Data S7**  Click here for additional data file
Genes (189): AAGAB, ADAM19, ADGRG2, AMBRA1, ANKHD1, APAF1, ARHGAP20, ATP6V1E1, ATXN3, AUTS2, C3orf52, CAB39, CAMTA1, CCSAP, CDC40, CELF1, CELF2, CHST7, CIP2A, CLCN3, CNOT6L, COG3, COL4A4, CPSF4, CRISPLD1, CSNK1G3, CTCF, CXCL12, DACH1, DEPDC1, DLG2, DOCK3, DOK6, DPH6, DPY19L4, EBF3, ERBB4, ETNK1, FAM234B, FBXO32, FILIP1, FMR1, FRMD5, FUT9, GABRG1, GLYR1, GOLGA6L4, GPRC5B, GRIN2B, GSTM2, HDX, HNF4G, HOXD10, HYCC2, IGSF8, INTU, JMJD1C, KBTBD8, KDM6A, KLF3, KPNA4, KRABD5, LIN54, LRAT, LRIG1, LYPLA1, MAB21L2, MAGI3, MAK16, MAML2, MAP3K1, MAP4, MAPK1IP1L, MCFD2, MDFIC, MET, MRC1, MTF1, MYCT1, MYH1, NACC2, NAP1L5, NCKAP1, NCOA6, NDFIP2, NEK6, NFIB, NLGN1, NLGN4X, NLGN4Y, NR6A1, NUDT21, NUP50, PATE4, PDE4B, PDE7A, PHF14, PIK3R3, PKP4, PNRC2, POU4F2, POU6F2, PPARGC1A, PPP1CB, PPP2R5E, PPP4R4, PRLR, PRTG, PURB, QSER1, RAB39B, RAB8B, RALYL, RAP2B, RIMKLA, RNF38, ROBO1, RPRD2, SATB1, SATB2, SEC23IP, SEC24A, SEMA6D, SESN3, SFT2D1, SHPRH, SLC1A1, SLC6A14, SLC8A1, SOCS6, SPDYE1, SPRY2, SREK1IP1, STK32A, SYT4, TACR3, TJP1, TMEM38B, TMOD2, TMPO, TNKS2, TNRC6A, TNRC6B, TOP1, TOX, TRAPPC6B, TRIB1, TSG101, TXLNG, UBE2D1, USP51, VCAN, VKORC1L1, VWDE, XIAP, ZBTB34, ZBTB37, ZBTB43, ZBTB44, ZC3H12C, ZFP62, ZIC4, ZNF100, ZNF107, ZNF117, ZNF138, ZNF223, ZNF225, ZNF226, ZNF233, ZNF257, ZNF267, ZNF273, ZNF292, ZNF468, ZNF493, ZNF525, ZNF559, ZNF616, ZNF626, ZNF655, ZNF667, ZNF669, ZNF676, ZNF708, ZNF721, ZNF737, ZNF765, ZNF91

Column: Table_7.xlsx-predicted_genes-Unnamed_42
Caption: clusters. The list of genes ontology of cluster 1 until 6 are included in ‘**Data S7**  Click here for additional data file
Genes (50): APAF1, ARHGAP20, ASF1A, AUH, BORA, C3orf52, C6orf62, CCL7, CCSAP, DHRS11, FAM234B, GMFB, HMGB2, IGSF8, MCFD2, MICU3, MRC1, MYH1, MYH4, MYL12B, NAP1L5, NDUFA3, NDUFC1, PDE4B, PDE7A, PKIA, PKP4, PNRC2, PPIF, PROK2, RALYL, SATB1, SLC25A4, SNRPC, SNX5, STARD3NL, SYT4, TFRC, TMEM263, TOP1, USP53, VEPH1, VRK3, WBP2, ZNF225, ZNF267, ZNF287, ZNF420, ZNF655, ZNF667

Column: Table_7.xlsx-predicted_genes-Unnamed_43
Caption: clusters. The list of genes ontology of cluster 1 until 6 are included in ‘**Data S7**  Click here for additional data file
Genes (317): ABHD18, ADAM23, ADCY1, ADGRG2, AGAP1, AKAP11, ALDH1A2, ANKHD1, AP1S2, ARHGAP20, ARL8B, ASAH2B, ASXL3, ATP11C, ATP6V1E1, ATXN7, AUH, AUTS2, BEX5, BICD2, BLCAP, BORA, BRWD1, C12orf76, C2orf69, C3orf52, C6orf62, CA2, CAB39, CACUL1, CAMK2G, CAMTA1, CASP10, CASP7, CBLB, CBLL1, CCDC186, CCL7, CCM2, CCNT2, CCSAP, CDC40, CELF2, CEP63, CGGBP1, CHUK, CLCN3, CLDN12, CNN2, CNOT6L, CNR1, COL11A2, COL4A1, CPEB2, CREBZF, CRISPLD1, CRLF3, CSNK1G3, CTCF, CUL3, CXCL12, DCUN1D1, DNAJC6, DTNA, EBF3, EGR3, ELAVL4, ELF2, ELF4, ELOVL3, ENTPD5, EPHB2, EPSTI1, ERBB4, ERBIN, ESRP1, ETNK1, EXOC3L4, FAM234B, FBXO32, FGD4, FGF2, FOXP2, FREM1, FUT4, FUT9, G3BP2, GLS, GNRHR, GRM5, GXYLT1, HAS2, HEXIM1, HMGB2, HNF4G, HOXD10, HS6ST2, HTR2A, HYCC2, IGSF10, IGSF8, IL6R, INTU, IPMK, JARID2, KCNK5, KDM6A, KLF3, KMT5A, KPNA4, LAMP1, LHFPL2, LIN54, LPAR1, LPP, MAB21L2, MAK16, MAP3K1, MAP4K4, MAP7, MARCKSL1, MBOAT7, MBTD1, MCFD2, MDFIC, MED12L, MET, MICU3, MIGA1, MIS18A, MMP9, MRC1, MT2A, MTF1, MYCT1, MYH1, MYH2, NACC2, NAP1L5, NCOA2, NDFIP2, NEK6, NEK7, NFIA, NGLY1, NIPSNAP2, NKAIN2, NKX2-1, NLGN4X, NLGN4Y, NOL4, NR6A1, NRXN1, NSD2, NUAK2, NUFIP2, NUP50, NUS1, OSBPL8, PAK2, PAX9, PDE4B, PDE7A, PDIA6, PIP4K2B, PKIA, PKP4, PLXNC1, PNRC1, PNRC2, POM121, POM121C, POU4F2, PPARGC1A, PPIF, PPM1K, PPP1R12A, PPP4R4, PRDM1, PRDM10, PRTG, PTEN, PTGER4, PTPN4, QSER1, RAB11FIP2, RAB39B, RAB8B, RAD21, RALYL, RAP1A, RBBP6, RBM47, REEP1, REPS2, RETREG3, RFX3, RGS8, RNF150, ROBO2, RORA, RPL31, RPRD2, RRAS2, RUFY2, SAFB, SATB1, SATB2, SCG5, SEC14L1, SEC23A, SEC23IP, SEC24A, SEMA6D, SERINC5, SESN3, SFT2D1, SIPA1L1, SIX4, SLC12A2, SLC1A1, SLC4A4, SLC6A14, SMIM9, SMS, SNX5, SOCS6, SPOPL, SPSB4, SSBP2, SSH2, STARD3NL, STAT5B, STON2, STT3B, STX12, SWT1, TAB3, TCF24, TCP11L1, TET3, TGFBR2, THAP12, TJP1, TLK1, TMED5, TMEM131L, TMEM135, TMEM170A, TMEM245, TMEM263, TMOD1, TMOD2, TMPO, TNFAIP3, TNFAIP6, TNKS2, TNPO1, TNRC6A, TNRC6C, TOP1, TOP2B, TOX, TOX3, TRIB1, TRIL, TRIM14, TRPM7, TTC7B, TUSC2, TXLNG, UBE2D1, UBE2O, UBE2R2, UQCRFS1, USP53, VCAN, VEPH1, VGLL3, VKORC1L1, WBP2, WBP4, WDR37, WHAMM, XIAP, ZBTB18, ZBTB34, ZBTB44, ZC3H12C, ZCCHC2, ZFHX4, ZIC1, ZIC4, ZMYM2, ZNF117, ZNF138, ZNF208, ZNF257, ZNF30, ZNF395, ZNF420, ZNF468, ZNF493, ZNF506, ZNF559, ZNF626, ZNF652, ZNF655, ZNF676, ZNF680, ZNF716, ZNF721, ZNF737, ZNF765, ZNF839, ZNF99, ZNRF2

Column: Table_7.xlsx-predicted_genes-Unnamed_44
Caption: clusters. The list of genes ontology of cluster 1 until 6 are included in ‘**Data S7**  Click here for additional data file
Genes (166): ALDH1A2, AMBRA1, ANKHD1, ARHGAP20, ASF1A, ATP11C, ATP6V1E1, AUH, BLCAP, BORA, BRWD1, BTBD8, C2orf69, C3orf52, C6orf62, CA2, CAPRIN1, CCL7, CCM2, CCNG1, CDC40, CELF1, CELF2, CHST7, CHUK, CIPC, CLCN3, CNOT6L, CNR1, COL4A4, CPSF4, CREBZF, CRLF3, CSNK1G3, CTCF, CUL3, CXCL12, DNAJC6, DUSP5, ELF5, ETNK1, FAM234B, FGF2, FMR1, FNBP1L, FUT4, FUT9, G3BP2, GHITM, GLCE, GPR22, HEXIM1, HMGB2, HMGN2, HNF4G, HOXD10, IGSF8, INTU, IPPK, KDM6A, KLF3, KMT5A, KPNA4, LBR, MAB21L2, MAP3K1, MAP4K4, MAP7, MAPRE1, MARCKSL1, MBTD1, MCFD2, MDFIC, MEIS1, MEIS2, MET, MICU3, MPP2, MRC1, MTF1, MYCT1, MYH1, MYL12B, NACC2, NAP1L5, NDFIP2, NEK6, NEK7, NFIB, NR6A1, NUFIP2, NUP50, OSBPL8, PDE4B, PDE7A, PKIA, PKP4, PNRC2, POM121C, POU2F1, POU4F2, PPARGC1A, PPIF, PPM1K, PPP1CB, PPP1R12A, PRTG, PTEN, QSER1, RAB39B, RAB8B, RALYL, RAP2B, RBM25, RCHY1, RCN1, RGS8, ROBO2, RRAS2, SATB1, SEC14L1, SEC23IP, SEC24A, SEMA6D, SLC1A1, SLC25A4, SLC6A14, SMS, SNRPC, SNX5, SPOPL, SPRY2, STAT5B, STX12, SYS1, SYT4, TAB3, TET3, TGIF1, THAP12, TJP1, TLK1, TMED5, TMEM131L, TMEM263, TNFAIP3, TNFAIP6, TNPO1, TNRC6A, TOP1, TOX, TOX3, UBE2D1, UBE2D3, USP53, VCAN, VTI1B, WBP2, WNK1, XIAP, ZBTB34, ZFHX4, ZNF292, ZNF420, ZNF655, ZNF839

Column: Table_7.xlsx-predicted_genes-Unnamed_46
Caption: clusters. The list of genes ontology of cluster 1 until 6 are included in ‘**Data S7**  Click here for additional data file
Genes (77): ARHGAP28, AUH, BCAT1, BIRC6, BTF3L4, CASK, CCDC39, CCDC47, CCNJ, COL1A2, COL3A1, CREBL2, DCDC2, DIAPH2, DMTF1, DNAI4, ENTPD4, ERG, EXOC8, GAN, GATA6, GDF3, HAND1, HIP1, HOXA5, HOXA7, HOXA9, HOXB1, HOXB6, HOXB7, HOXC8, IGF2BP1, KCNQ5, KLHL23, KLRB1, LIN28B, LRP1B, MAP3K1, MBNL2, MRS2, MTMR14, NECTIN3, NR6A1, ONECUT1, PACRGL, PLN, POLR3D, POU2F1, PRELID2, PRR23A, PSMD11, PTBP2, PTPRG, RCC2, RSPO2, SLC9A6, SORCS1, TAFA5, TKTL2, TMEM144, TOX3, TRERF1, TRMT10A, TSPAN12, UGT2A1, UGT2A2, VSNL1, WDR25, WIPF2, XAF1, ZBTB26, ZBTB37, ZDHHC21, ZMYND11, ZNF208, ZNF385D, ZNF773

Column: Table_7.xlsx-predicted_genes-Unnamed_47
Caption: clusters. The list of genes ontology of cluster 1 until 6 are included in ‘**Data S7**  Click here for additional data file
Genes (33): CCNJ, CREBL2, DCDC2, DDX19B, EPC2, GATA6, HAND1, HMGA2, HOXA5, HOXA7, HOXA9, HOXB6, HOXB7, HOXB8, HOXC8, KLHL23, LARP4, LCOR, LIN28B, MAP3K1, NR6A1, NRAS, PACRGL, PFKFB3, POLR3D, PPP1R15B, SENP6, SLC49A4, SLC9A6, TSPAN12, VSNL1, ZMYND11, ZNF385D

Column: Table_7.xlsx-predicted_genes-Unnamed_48
Caption: clusters. The list of genes ontology of cluster 1 until 6 are included in ‘**Data S7**  Click here for additional data file
Genes (37): AQP4, CBFA2T3, CCNJ, ERI2, EXOC8, GALC, GAN, GATA6, HMGA2, HOXA5, HOXA7, HOXA9, HOXB6, HOXB7, HOXC8, IGF2BP1, IGF2BP3, LRIG2, LRIG3, LRP1B, MAPK8, NR2C2, NR6A1, PBX1, PLD1, PRTG, PTPRG, RNF10, SLC9A6, SMC3, SNX16, SNX24, ST6GALNAC5, TAFA5, TRMT1L, TSTD3P, ZMYND11

Column: Table_7.xlsx-predicted_genes-Unnamed_49
Caption: clusters. The list of genes ontology of cluster 1 until 6 are included in ‘**Data S7**  Click here for additional data file
Genes (220): ABCB9, ACER2, ACSL6, ADCY9, AQP4, ARFGEF1, ARHGAP28, AZI2, BACE2, BACH1, BCAT1, BCL11A, BEND4, BIRC6, BNC2, CALM1, CALM3, CASK, CBFA2T3, CCDC47, CCM2L, CCNJ, CDC34, CDIN1, CDKN1B, CDV3, CDYL, CELF2, CEP350, CLCN5, COL14A1, COL1A2, COL24A1, COL3A1, CPD, CPEB3, CREBL2, DCAF15, DCDC2, DDX19A, DDX19B, DIAPH2, DIP2A, EBF1, EEA1, EEF2K, EEIG2, ELAVL4, ELF4, EPC2, EPHA3, EPHA7, EPS15, ERG, ERI2, ERLIN2, EXOC5, EXOC8, FLRT1, FNIP1, FOXP2, FRMD4B, GALC, GAN, GATA6, GLTP, GPCPD1, GPR156, GRPEL2, GTF2A1, HAND1, HDAC9, HMGA1, HMGA2, HOOK1, HOXA5, HOXA7, HOXA9, HOXB6, HOXB7, HOXC8, HP1BP3, IGDCC4, IGF2BP1, IGF2BP3, ING5, KATNBL1, KCNJ2, KDM5A, KLHL23, LARP4, LCOR, LCORL, LIN28A, LIN28B, LORICRIN, LRIG2, LRIG3, LRP1B, LRRC17, LRRC4B, LTN1, MAGT1, MAP3K1, MAP4K3, MAPK1, MARCHF7, MARS2, MBNL2, MED28, MGAT4A, MIEF1, MTCL1, NAP1L1, NCS1, NECTIN3, NEDD4L, NEMP1, NHS, NKAPD1, NME4, NR2C2, NR6A1, NRAS, NRXN1, NXPE3, OPCML, OSMR, OTUD6B, OTX1, PACRGL, PALD1, PANK2, PAPOLG, PARD6B, PBX1, PBX3, PCDH19, PDGFRA, PEG10, PHF20, PHF6, PLPP6, POLR3D, PPP1R15B, PPP6R2, PRLR, PRTG, PSMD11, PTPRG, RAD23B, RANBP10, RAP1GAP2, RASGRP1, RASSF3, RAVER2, RBM26, RCC2, RDX, RGL2, RICTOR, RIOK3, ROCK1, RSPO2, RTL8A, RTL8C, RUFY3, RXFP2, SCHIP1, SDCBP, SEMA3A, SENP6, SEPTIN7, SERP1, SLC2A12, SLC31A1, SLC49A4, SLC9A6, SMAD6, SMARCC1, SMC3, SMCR8, SNAP91, SNX16, SOCS6, SORCS1, SOX11, SPINDOC, SPRED1, SPTSSA, SSR1, SYT9, TAFA5, TBPL1, TGFBR3, TMEM143, TMEM245, TMX1, TOX3, TRANK1, TRERF1, TRPC3, TSPAN12, TSPAN18, UHRF2, USP15, VCF1, VSNL1, WDR37, YOD1, ZBTB26, ZBTB39, ZCCHC3, ZDHHC21, ZMYND11, ZNF248, ZNF281, ZNF652, ZNF689, ZNF710

Column: Table_7.xlsx-predicted_genes-Unnamed_51
Caption: clusters. The list of genes ontology of cluster 1 until 6 are included in ‘**Data S7**  Click here for additional data file
Genes (524): A1CF, ABCD2, ABCG5, ABL1, ACAP2, ACTC1, ACTR1A, ACVR1, ADAM19, ADGRL3, ADRA1D, ADRA2A, AGO2, AKAP10, ALG10B, ALG9, AMOTL2, ANKHD1, ANKRA2, ANKRD17, ANO4, APBA1, ARHGAP26, ARHGEF6, ARID4A, ARID4B, ARID5B, ARL4A, ARLN, ARMH3, ASB4, ASXL3, ATG12, ATG5, ATOSA, ATP2B1, ATP8A1, ATRN, ATXN1, AUNIP, AVEN, AVL9, B3GNT5, BAHD1, BAZ2B, BCL2L11, BCOR, BDP1, BECN1, BIRC6, BNC1, BNIP3L, BRAP, BRD1, BRWD1, BRWD3, BTBD7, C11orf21, C14orf39, C9orf72, CADM2, CALCR, CALHM5, CALU, CAMK2D, CAMK2N1, CAMK4, CAMTA1, CAPN5, CAPZA1, CARF, CARNMT1, CAT, CBFB, CBLB, CCDC117, CCDC43, CCDC97, CCNE2, CCNJL, CCNT2, CD2AP, CDC37L1, CDH20, CECR2, CELF3, CELSR3, CEP170, CEP350, CEP41, CEP76, CFL2, CHL1, CHMP2B, CHST1, CHST2, CILK1, CLIP4, CLOCK, CLRN1, CNKSR2, CNOT9, COL13A1, COL25A1, CPNE8, CPSF6, CSNK1A1, CSNK1G1, CTTNBP2NL, CYRIA, CYSLTR1, CYYR1, DBF4, DCBLD1, DCUN1D3, DDAH1, DDI2, DDIT4, DENND1B, DESI2, DGKH, DGKI, DLL4, DNAJC13, DNMT3A, DOC2A, DOCK7, DPY19L1, DPY19L3, DPYSL2, DRD1, E2F7, EAF1, EDEM3, EED, EFNA3, ELAVL2, ELL2, ELMOD2, ELOVL2, ELOVL5, EML1, EML4, EPB41, EPG5, ERLIN1, EVX2, EXTL2, FAM110B, FAM133A, FAM43A, FAM81A, FAP, FHIP2A, FLVCR2, FNDC3A, FOSL2, FOXD1, FOXG1, FST, FYCO1, FZD3, GABRB1, GALNT1, GALNT2, GALNT3, GALNT7, GAN, GARRE1, GATM, GCNT2, GFPT2, GIGYF1, GIGYF2, GLCCI1, GLDC, GMNC, GNAI2, GNPDA1, GNRHR, GPR157, GRIA2, GRM3, GUCY1A1, HDAC5, HDAC9, HECW1, HELZ, HEPHL1, HNRNPA3, HNRNPUL2, HOOK3, HSPA4L, HTR1F, IBTK, IFNGR2, IL1RAPL2, INO80D, IP6K3, ITGA4, ITGA6, ITGA8, JADE3, JAKMIP2, JDP2, JOSD1, JPH4, KCNA4, KCNJ12, KCNJ6, KCTD16, KDM3A, KIAA1549, KIF16B, KLF10, KLF9, KLHL2, KLHL20, KLHL28, KMT2C, KXD1, LCLAT1, LCOR, LGI1, LHX1, LHX8, LHX9, LIFR, LIMCH1, LIN28A, LIN28B, LIN7C, LMBR1L, LMLN, LOX, LPCAT2, LRCH2, LRFN2, LRRC17, LRRC8D, LRRCC1, MAML1, MAN1A2, MAP3K21, MAP4K4, MAP6, MARK1, MAST3, MAST4, MAT2A, MBNL3, MBOAT1, METAP2, MEX3B, MFSD6, MIB1, MICAL1, MICOS10, MIER3, MMD, MMP16, MSANTD3-TMEFF1, MTDH, MTMR10, MYBL2, MYO5A, MZT1, NAALADL2, NAV3, NCR3LG1, NDEL1, NEGR1, NEMP2, NFAT5, NFATC3, NFIB, NHLH2, NHS, NOL4L, NR4A2, NR6A1, NRG3, NRXN3, NSG1, NT5E, NUDT5, NUS1, OMG, OTUD6B, OXR1, P4HA2, PAAF1, PAFAH1B2, PALM2AKAP2, PAPOLB, PARP8, PAWR, PAX3, PCDH10, PCDH17, PCDH20, PCMTD2, PDE4D, PDE7A, PDSS1, PEX5L, PFN2, PGBD2, PGM1, PGM3, PGP, PHACTR2, PHTF2, PICALM, PIGA, PIK3CD, PIP4K2A, PITPNM2, PKHD1, PKNOX2, PLA2G2C, PLAGL2, PLPPR4, PLXNC1, PNKD, PNPLA1, PPARGC1A, PPARGC1B, PPP1R12A, PPP1R18, PPP1R2, PPP3CA, PPP3R1, PPWD1, PRDM1, PRLR, PROSER1, PRUNE2, PTGFRN, PTP4A1, PTPN13, R3HDM1, RAB15, RAB22A, RAB23, RAB2A, RAB32, RAB38, RAD23B, RAP1B, RAPGEF2, RAPGEF4, RARG, RARRES1, RASA1, RASA2, RASGEF1B, RBM12, RBM26, RCOR1, RECK, REEP1, REEP3, REV1, RFX6, RFX7, RGS17, RHEBL1, RHOB, RIMBP2, RNF122, RNF157, RNF220, ROR1, RORA, RPS6KA2, RRAD, RTKN2, RTN4R, RUNX1, RUNX2, S100PBP, SACK1F, SAMD4A, SAMTOR, SCARA5, SCML1, SCN1A, SCN2A, SCN3A, SCN8A, SCN9A, SEC22C, SEC23A, SEC24A, SEMA3A, SETD7, SGCB, SH2B3, SH3PXD2A, SH3RF1, SHOC2, SLC30A4, SLC38A7, SLC41A2, SLC6A3, SLC6A9, SLC7A11, SLC9A8, SMAP1, SMARCD2, SNAI1, SNTB2, SNX16, SNX18, SNX27, SNX6, SOCS1, SOCS3, SOCS6, SOS1, SOX12, SOX4, SOX9, SP4, SPAST, SPEF2, SPEN, SRGAP3, SRSF7, SSX2IP, ST8SIA4, STAC, STAG2, STIM2, STK17B, STK38L, STK39, STOX2, STX2, SYNGR3, SYPL1, TAOK1, TASP1, TBC1D10B, TBL1XR1, TBPL1, TDG, TENM1, TENM3, TENT2, TENT5A, TEX55, TFDP1, TIA1, TIMP3, TLE1, TLL2, TM4SF1, TM4SF20, TMCC1, TMEFF1, TMEM170B, TMEM181, TMEM86A, TMEM87A, TMEM87B, TMOD2, TNIK, TNKS, TNRC6A, TNRC6B, TP53TG3, TP53TG3C, TP53TG3D, TRPM7, TTBK1, TTC8, TTLL7, TUSC3, TWF1, UBE2I, UBE2J1, UBE2V2, UBE3C, UBN1, UBN2, UCP3, UGT1A8, UNC5C, USP37, USP45, USP48, VAT1L, VENTX, VKORC1L1, VOPP1, VPS26B, VPS33A, VSTM4, WDR44, WDR70, WDR82, WIPF3, XPO1, XPR1, YOD1, YPEL2, YTHDC1, ZBTB11, ZBTB41, ZBTB6, ZFAND5, ZFP1, ZFY, ZMYND8, ZNF148, ZNF197, ZNF280B, ZNF521, ZNF644, ZNF711, ZNF773, ZNRF1

Column: Table_7.xlsx-predicted_genes-Unnamed_52
Caption: clusters. The list of genes ontology of cluster 1 until 6 are included in ‘**Data S7**  Click here for additional data file
Genes (76): ACTC1, ANKRA2, ARL4A, ATG5, ATP8A1, B3GNT5, C9orf72, CAMK2N1, CCNE2, COL25A1, CYP24A1, DESI2, DLGAP1, DOLPP1, E2F7, EDNRA, EED, ELMOD2, ELOVL5, FAM43A, FAP, FBXO45, FOXG1, GABRB1, GAN, GNA13, GSKIP, IDH1, IL1RAPL2, INO80D, KLHL20, KLHL28, LGI1, LHX8, LIN28A, LRRC17, MEX3B, MIER3, MKRN3, MTDH, NFIB, PBRM1, PDE7A, PIP4K2A, PTP4A1, RAB32, RARB, RASA1, REEP3, RFX6, RHEBL1, RORA, RRAD, SCN2A, SCN9A, SLC7A10, SNX16, SOCS1, SRSF10, SRSF7, STOX2, TENT2, TMEM170B, TMEM181, TNRC6A, TRAPPC14, TTLL7, TWF1, UBE2I, UBE2V2, VIM, WDR82, ZBTB11, ZDHHC20, ZNRF1, ZPBP2

Column: Table_7.xlsx-predicted_genes-Unnamed_53
Caption: clusters. The list of genes ontology of cluster 1 until 6 are included in ‘**Data S7**  Click here for additional data file
Genes (435): A1CF, ABL1, ACTC1, ACTR1A, ACTR3C, ADAM19, ADAM9, ADAMTS3, ADAMTS6, ADAMTS9, ADRA2A, AFAP1L2, AGO3, ALG10, ANKHD1, ANKRA2, ANKRD17, ANO4, APBA1, ARHGEF6, ARID4A, ARK2C, ASB3, ASB4, ATG12, AZIN1, B3GNT5, BAHD1, BCL11B, BCL9, BDP1, BNC1, BNIP3L, BRD1, BRD10, BRWD1, BRWD3, C9orf72, CACHD1, CALCR, CALU, CAMK2D, CAMKK2, CAND1, CAPZA1, CARF, CBLB, CBX2, CCDC117, CCDC43, CCDC97, CCNE2, CCNK, CCNT2, CD2AP, CDCA7, CELSR3, CEP41, CFL2, CHD1, CHD7, CHIC1, CHL1, CHST2, CLOCK, CMTM4, CNKSR2, CNOT9, COL13A1, COL25A1, COL9A3, CPNE8, CPSF6, CSNK1A1, CYP24A1, DCTN4, DCUN1D3, DDAH1, DENND1B, DESI2, DGKH, DLG5, DLGAP1, DLL4, DNMT3A, DOK5, DOLPP1, DSG2, E2F7, EDEM3, EDNRA, EEA1, EED, ELAVL2, ELL2, EML1, EML4, EPG5, ERLIN1, EXOC6, EXTL2, FAM110B, FAM133A, FAM43A, FAM91A1, FAP, FBXL20, FBXO32, FBXO45, FHIP2A, FKBP3, FLVCR1, FLVCR2, FNDC3A, FNIP2, FOXD1, FOXG1, FRMD6, FRMPD1, FRZB, FZD3, GABRB1, GALNT1, GALNT7, GATM, GFPT2, GJA1, GLCCI1, GLDC, GMNC, GNA13, GNAI2, GOLGA1, GRIA2, GRM3, GRM5, HCFC2, HDAC9, HIC2, HIVEP1, HNRNPUL2, HOXA1, HYCC2, IDH1, IL1RAPL2, INO80D, IP6K3, ITGA6, ITPK1, JPH4, KCTD8, KDM3A, KIAA0408, KLF10, KLF12, KLF9, KLHL20, KLHL28, KMT2A, KMT2C, LARGE1, LCLAT1, LGI1, LHX8, LIMCH1, LIN28B, LMBR1, LMBR1L, LMLN, LOX, LPGAT1, LPP, LRFN2, LRRC17, LRRC40, LRRC8C, LRRC8D, LRRK2, LYPLAL1, MAB21L1, MAN1A2, MAP3K13, MAP3K2, MAP3K21, MAP3K5, MAP6, MAST3, MAST4, MBNL3, MBTPS2, MCF2L, ME1, MEIOB, MEOX2, MEX3B, MFHAS1, MFSD6, MIER3, MIMS2, MKRN3, MLXIP, MMD, MROH9, MSI2, MTDH, MYBL2, MYH11, MYO1H, MYO5A, MZT1, NAA25, NAALADL2, NADK, NAV3, NCAM1, NDEL1, NECAP1, NEDD4, NEURL1B, NFAT5, NFIB, NR5A2, NR6A1, NRIP1, NT5E, NTNG1, NUP93, OSBPL8, OSTM1, OTUD4, OTUD6B, OVOL1, OXR1, P4HA2, PAAF1, PALM2AKAP2, PAPOLA, PAPOLB, PAWR, PAXBP1, PCDH17, PDE4D, PDE7A, PDSS1, PER2, PEX5L, PFN2, PGCKA1, PGM1, PHF13, PHIP, PHTF2, PICALM, PIK3CD, PIP4K2A, PLAGL2, PLEKHM3, PLEKHO2, PLPP6, PLPPR4, PNKD, POLR3E, PON2, PPARGC1A, PPARGC1B, PPP1R12A, PPP1R1C, PPP1R2, PPP3CA, PPP3R1, PPP4R4, PRDM1, PRDM13, PRKAA2, PRLR, PRUNE2, PSMD7, PTGFRN, PTP4A1, PTPDC1, PTPN13, R3HDM1, RAB23, RAB32, RAB38, RAB8A, RAD23B, RAI14, RAP1B, RAP2C, RAPGEF4, RAPH1, RARG, RARRES1, RASA1, RASA2, RASD1, RBM12, REEP3, RFX6, RFX7, RGS8, RHEBL1, RHOB, RIMBP2, ROR1, RORA, RRAD, RTKN2, RUNDC3B, RUNX1, RUNX2, S100PBP, SACK1F, SACS, SAMD4A, SAMD8, SCAF4, SCARA5, SCML1, SCN1A, SCN2A, SCN3A, SCN8A, SCN9A, SEC22C, SEC23A, SEC24A, SEMA6B, SETD5, SETD7, SH2B3, SH3PXD2A, SH3RF1, SHISA3, SIX1, SIX4, SKP2, SLC12A6, SLC25A36, SLC35A3, SLC35C1, SLC35F1, SLC38A7, SLC7A10, SMAD1, SNX10, SNX16, SNX18, SNX33, SOCS1, SOCS3, SOX9, SPAST, SPEN, SPOCK3, SRSF7, SSH2, STAC, STIM2, STK17B, STK35, STK39, STOX2, STX16, STX2, STXBP5, SYPL1, TAOK1, TBC1D10B, TBL1XR1, TENM1, TENM3, TENT2, TEPSIN, TFDP1, TLCD4, TLL2, TM4SF1, TMEM170B, TMEM181, TMEM229A, TMEM87A, TMEM87B, TMOD2, TNIK, TNRC6A, TNRC6B, TOGARAM1, TP53INP1, TRAPPC14, TRIM13, TSPAN2, TTBK1, TTLL7, TWF1, UBE2J1, UBE2V1, UBE2V2, UBN1, UBN2, UGT2A3, UNC5C, USP37, VAT1, VAT1L, VIM, VPS26B, WASHC4, WDR7, WDR82, XPO1, XPR1, YAF2, YOD1, YPEL2, YPEL5, YTHDF3, YY2, ZBTB11, ZBTB41, ZBTB44, ZCCHC2, ZCCHC3, ZDHHC17, ZFAND5, ZFY, ZMYND8, ZNF280B, ZNF518A, ZNF521, ZNF608, ZNF711, ZNRF1, ZPBP2
